Paper: PMC12652003
Gene lists read by software from the paper's tables and supplementary files (Rummagene). Names were converted to human gene symbols, whatever the organism studied; row order is not kept.

Column: genes-16-01308.nxml-Table_1-Gene
Genes (6): IL10, IL1A, IL1B, IL6, TNFRSF11B, TNFSF11

Column: genes-16-01308.nxml-Table_2-Gene
Genes (5): ARHGAP18, CRACR2A, GLT6D1, LAMA2, SIGLEC5

Column: genes-16-01308.nxml-Table_3-Gene
Genes (5): CD14, IL10, IL1B, TLR4, VDR
